Paper: PMC11786951
Source: Rummagene, which extracts columns of genes from supplementary tables. Genes are given as human symbols even where the study used another organism, and not in the table's order.

Column: nihms-2047946.nxml-Table_1-Target
Genes (18): C1S, C5, C1QB, ARF6, VTN, C4A, CFH, BACE1, C1R, C3, OPRD1, CD59, C6, C4B, C9, DRD2, C5AR1, C4BPA

Column: nihms-2047946.nxml-Table_2-Target
Genes (20): C4B, C3, OPRD1, CFH, C4BPA, C1R, DRD2, C6, C1QB, C1S, ARF6, CLU, CD59, C5, C9, C5AR1, C4A, BACE1, SERPING1, VTN

Column: nihms-2047946.nxml-Table_3-Target
Genes (16): C4B, CFH, C9, C4A, OPRD1, C3, C6, DRD2, C4BPA, BACE1, C1R, ARF6, CISH, C5AR1, VTN, C1QB
